Paper: PMC9439785
Gene lists read by software from the paper's tables and supplementary files (Rummagene). Names were converted to human gene symbols, whatever the organism studied; row order is not kept.

Column: medi-101-e30213.nxml--Gene
Caption: were detected in the INFH group, including 96 upregulated and 59 downregulated genes (Fig. **2**)  The 10 upregulated and 10 downregulated mRNAs with the most significant changes in expressiongene_nameHLA-DQB1AJAP1MATN3SLCO2A1ANOS1HLA-DQA1LTC4SSELPSFRP2FGF10
Genes (8): ADM, AJAP1, CHST7, HLA-DQB1, IL1B, LRRC17, MATN3, SLCO2A1

Column: medi-101-e30213.nxml--Upregulated_mRNA; medi-101-e30213.nxml--Unnamed_4
Genes (10): AJAP1, ANOS1, FGF10, HLA-DQA1, HLA-DQB1, LTC4S, MATN3, SELP, SFRP2, SLCO2A1
